Paper: PMC11941712
Gene lists read by software from the paper's tables and supplementary files (Rummagene). Names were converted to human gene symbols, whatever the organism studied; row order is not kept.

Column: cells-14-00432.nxml-Table_2-Gene-Symbol
Genes (15): TLR9, SPARC, RUNX2, TLR1, TLR7, TLR6, PGK1, TLR5, TLR3, TLR10, TLR2, TLR4, TLR8, LPL, ACAN
